Source: Rummagene, which extracts columns of genes from supplementary tables. Genes are given as human symbols even where the study used another organism, and not in the table's order.

Genes (228): ABI3, ABRAXAS1, ADORA1, AIM2, AKR1B10, ALDH1A1, ALOX15B, ALPL, ANGPT1, APOBEC3C, APOD, AREG, ARHGEF26, ASPN, AURKB, BCL11B, BCL2L10, BIRC5, BLM, BMP2, C14orf39, C1QTNF1, CA7, CACNG7, CADPS, CAMK2A, CAMK2N1, CCDC8, CCL2, CCL3, CCL7, CCND1, CCND2, CD74, CDC45, CDC7, CDCA5, CDK5R2, CHAMP1, CIITA, CLEC7A, CLU, CMPK2, COLEC12, CTSS, CXADR, CXCL1, CXCL3, CXCL5, CXCL8, CYGB, CYP4F11, DCLK1, DGKB, DNER, DRAXIN, DSCAM, DSP, EDNRA, EFNA5, EGR1, EGR3, EIF5A2, ENPP1, ENPP3, EPHA4, EPHB1, ESR1, EYA1, F2R, F2RL2, FABP4, FAM20A, FAM20C, FBXO2, FCER1G, FLT1, FOXA1, GATA2, GBP5, GJB2, GPNMB, GPR68, GRIN2A, GRM5, GSTM4, H1-3, H3C1, H3C12, HGF, HIPK2, HLA-B, HLA-DMB, HLA-DPA1, HLA-DPB1, HLA-DRB5, HLA-F, HMGA1, HMOX1, HNRNPD, HPGD, IFIH1, IGF2BP1, IL13RA2, IL1A, IL1B, IL1RAPL1, IL4I1, ITGA2, ITGB3, ITGB6, ITGB8, KCNN4, KDR, KIF18B, KLRC1, KLRC2, KRR1, KSR2, LRFN5, LRP8, LRRC15, LRRTM3, MBL2, MCOLN2, MEGF10, MLLT11, MMP16, MMP8, MPO, MRPL12, MRPL14, MT1E, MT1X, MT3, MX1, MYB, MYO7A, NCAPH, NEFL, NETO2, NEURL1, NOTCH1, NRP1, NRROS, NTRK1, NUGGC, OAS1, OAS3, OLFML2B, OR2B2, OR2C1, OR4F5, P2RY1, PAK3, PARP14, PAX6, PCDH17, PCDH19, PDE10A, PIK3C2G, PLA2G3, PLA2G5, PLAT, PLAUR, PLSCR1, PLXNA4, PNP, POLQ, PPARG, PPARGC1B, PPFIA2, PREX1, PRKG2, PTN, PTPN22, PTPRD, RBPJ, RELN, ROBO2, RP1, RRM2, RSAD2, S1PR3, SEMA3A, SEMA3E, SEMA6D, SERPINB3, SERPINB4, SERPINF1, SFRP1, SHANK1, SLC15A3, SLIT2, SNAP25, SNCA, SOX9, SPC25, SPP1, SPRED1, SPRY1, SPTA1, ST3GAL5, ST8SIA5, STMN2, STX19, SYCE1, SYT1, TFB1M, THBD, TLR1, TLR3, TMEM100, TMOD1, TMPRSS11E, TMSB15A, TNC, TNFRSF1B, TNFSF11, TREM2, TRIL, TRIP13, TXN, UBE2C, VAV3, VNN1, WNT5A, XYLB
Column: NIHMS2045162-supplement-Supplementary_Table_2.xls-GO_MSC-KSvsMSC-KSHVKS_Long-Unnamed_14

Genes (240): ABCD2, ABI3, ABRAXAS1, ADAMTS4, ADAMTS5, ADGRF5, ADRB2, AJAP1, AKR1C2, ANGPT1, APP, AREG, ASB2, ASPN, ATP6V0C, AURKB, B4GALT6, BATF, BMP2, BUB1B, C1QTNF1, C3AR1, CACNG2, CAPG, CCL3, CCL8, CD300A, CD74, CD93, CDC25B, CDCA2, CH25H, CIITA, CLU, CNTNAP3, CRB2, CSF2, CXADR, CXCL1, CXCL11, CXCL3, DCSTAMP, DDX60, DRAXIN, DSCAM, DTX3L, DUOXA1, EDNRB, EFNA5, ENPP1, ENPP3, EPGN, EPHA4, EPHB1, EPHB2, ERBB4, ESCO2, ESPL1, ESR1, ETV1, EYA1, F2R, F2RL3, FABP4, FAH, FAM111B, FAM20A, FDXACB1, FGF16, FLT3, FMN1, FOXA1, FOXM1, FYCO1, GAP43, GATA2, GBP5, GCNT3, GJB2, GPNMB, GPR68, GPRASP3, GRAP2, GRM5, H1-5, H3C12, HCRT, HERC5, HGF, HIPK2, HLA-DMB, HLA-DOA, HLA-DPA1, HLA-DPB1, HLA-F, HMGA1, HMGA2, HMOX1, IFI30, IFIH1, IGF2BP1, IL13RA2, IL1A, IL1B, IL1RAPL1, IRF1, ITGA2, ITGAM, ITPKA, JAML, KCNN4, KIFC1, KITLG, KLRC1, KLRC2, KMO, KRT34, LBP, LDOC1, LIG1, LIPG, LPAR4, LPXN, LRRC15, LRRTM3, MEGF10, METTL8, MKI67, MLLT11, MMP8, MRPL17, MRPL36, MT1HL1, MT1X, MX1, NCAPH, NEFL, NEK2, NHERF4, NLGN4X, NPTX1, NRP1, NT5E, NUGGC, OAS1, OAS3, OASL, ONECUT2, OR2A1, OR3A2, OR5P2, P2RY1, PARP14, PCDH10, PECAM1, PF4, PKIA, PLA2G3, PLA2G5, PLAAT4, PLAU, PLAUR, PLXNA4, PMAIP1, POLQ, PPARG, PPARGC1B, PPFIA2, PREX1, PRSS3, PTGDR, PTPN22, PTPRD, PYCARD, RANGAP1, RASAL3, RELN, RESF1, RET, RFC2, RGCC, ROBO2, ROBO4, RP1, RPIA, RPL13A, RSAD2, RTN4RL1, S100A14, S1PR3, SCNN1B, SEMA3A, SEMA3E, SEMA6D, SERPINB3, SERPINB4, SERPINF1, SLC15A3, SLIT2, SMC2, SNAP25, SNCA, SPI1, SPP1, SPTA1, ST18, ST8SIA5, STX1A, STXBP1, SVIL, SYT1, SYT7, TAP1, TDO2, TGFA, TGFBR2, TICAM2, TLR3, TMOD1, TNFAIP3, TNFRSF11A, TNFRSF1B, TNFSF11, TNFSF18, TOP2A, TPP1, TREML4, TRIL, TRIP13, TSLP, TXK, UBE2C, UGT8, VAV3, VNN1, WNT5A, XDH, ZNF365, ZNF703, ZNF804A
Column: NIHMS2045162-supplement-Supplementary_Table_2.xls-GO_MSC-KSvsMSC-KSHVKS_Long-Unnamed_15

Genes (239): ABCD2, ACMSD, ADAMTS14, ADAMTS4, ADGRE2, ADGRL3, ADORA1, AJAP1, AKR1C2, AKR1C3, ALPL, ANGPT1, ANPEP, APOBEC3B, APOBEC3H, APOD, ARHGAP42, ARHGAP6, ASF1B, ATP6V0A4, AURKB, B2M, BATF, BCAS1, BCL11B, BCL2L1, BGLAP, BIRC5, BLM, BTC, C14orf39, C1QTNF1, C3AR1, CAMK2N1, CAMK4, CCL2, CCL3, CCL7, CCND1, CD96, CDCA2, CDCA5, CH25H, CHAMP1, CIITA, CLEC12B, CLEC7A, CLU, CSF2, CTSL, CTSS, CX3CL1, CXCL1, CXCL5, CYGB, CYP1B1, CYP4F11, DCBLD2, DDIAS, DDX60, DGKH, DNER, DRAXIN, DSCAM, DTL, E2F8, EDNRB, EFNA5, EGR3, EIF5A, ENPP1, EPGN, EPHA4, EPHB1, ERBB4, ESPL1, EYA1, F2R, F2RL2, FABP4, FABP5, FCER1G, FOXA1, FOXM1, GALNT9, GBP5, GCNT3, GINS1, GINS4, GPRASP3, GRIN2A, GRM5, H1-5, H3C3, HECW2, HIF1A, HIPK2, HLA-DMB, HLA-DOA, HLA-DPB1, HLA-DQA2, HLA-F, HMGA2, HMOX1, HOXA5, ICAM1, IFIH1, IL13RA2, IL1A, IL1B, IL1RAPL1, IL1RN, IL4R, ITGA2, ITGAM, ITGB3, ITGB6, ITGB8, KCNN4, KDF1, KDR, KIF14, KLRC1, KLRC2, KRT5, LCP1, LMOD2, LPAR1, LRP4, LRP8, LRRC15, MILR1, MLLT11, MMP1, MRPL12, MRPS12, MT1HL1, MX1, MYD88, MYO7A, NEFL, NEURL1, NFIC, NR2F2, NUF2, OAS1, OAS3, OR1N2, OR2B2, P2RY1, PAK3, PAX8, PCDHA2, PF4, PLA2G3, PLA2G4A, PLAT, PLXNA4, PMAIP1, PPARG, PPARGC1B, PREX1, PRLR, PRNP, PRTFDC1, PTGDR, PTGFR, PTN, PTPN22, PTPRD, PTPRO, PYCARD, RAB39A, RAB7A, RAB7B, RELN, RFC2, RGCC, RNF125, ROBO1, ROBO2, ROBO4, RPL17, RPS6KA6, RSAD2, RTP3, RYR2, SCG2, SCN1B, SDC1, SELL, SEMA3A, SEMA3E, SEMA6D, SERPINB3, SERPINB4, SERPINF1, SFRP1, SHANK1, SHISA7, SIAH3, SLC15A3, SLIT2, SNCA, SPC25, SPP1, SPRED1, SPTA1, ST6GALNAC4, STMN1, STMN2, STX1B, SVIL, SVIP, SYT1, SYT7, TAP1, TFB1M, TGFBR2, TICAM2, TMOD1, TMSB15A, TNFRSF11A, TNFRSF1B, TNFSF11, TREM1, TRIL, TRIP13, TRPM8, TTK, TXK, UFM1, USP9Y, VAV3, VNN1, VSNL1, WDR55, WNT5A, ZNF365
Column: NIHMS2045162-supplement-Supplementary_Table_2.xls-GO_MSC-KSvsMSC-KSHVKS_Long-Unnamed_16

Genes (242): ADORA1, ADRB2, AKR1C3, ALOX15B, ALPL, ANGPT1, ANPEP, APOBEC3G, APOBEC3H, APOD, APOL1, ARHGAP22, ASF1B, ASPA, ATP6V0E2, AURKB, AZU1, B2M, B4GALT6, BATF, BATF2, BCL11B, BCL2L1, BDKRB1, BIRC5, BMP2, BPI, BTC, BUB1B, C1QTNF1, C3AR1, CCL13, CCL3, CCL7, CCND1, CD109, CD177, CD74, CDC20, CDC25A, CDC45, CDC7, CH25H, CITED1, CLEC1B, CLEC7A, CLU, CMPK2, CNGA3, CNTN5, COL24A1, CRACD, CRTAM, CTNNA2, CTSB, CTSK, CTSL, CXADR, CXCL1, CXCL3, DDX60, DMP1, DRAXIN, DUSP6, E2F8, EFNA5, EGR1, EIF5AL1, ENPP1, ENPP3, EPGN, EPHA4, EPHB2, ERI1, ESCO2, F2R, FAM20C, FDXACB1, FGF16, FOLR3, FOXA1, FOXM1, GALNT9, GAP43, GBP5, GINS4, GNG2, GPER1, GPNMB, GPR68, GPRASP3, GPX1, GRM5, GSTM1, H2AC4, H3C2, H3C8, HERC5, HLA-DMA, HLA-DMB, HLA-DOA, HLA-DPA1, HLA-DPB1, HLA-DQA2, HMGA2, HMOX1, HOXA5, HPRT1, ICAM1, IFI30, IFNA13, IGF2BP1, IL10RA, IL1A, IL1B, IL1RAPL1, ITGA2, ITGB6, JADE2, KCNN4, KIF14, KIF4A, KITLG, KLRC1, KLRC2, KRT31, LMOD2, LPXN, LRP4, LRRC15, LRRTM3, MAN1C1, MAP9, MCM6, METTL8, MMP1, MMP17, MMP3, MMP8, MRPS34, MT1M, MYD88, NCAM1, NEFL, NLGN2, NOTCH1, NPTX1, NPTX2, NPY1R, NRP1, NTRK1, NTSR1, OAS1, OAS2, OAS3, OR51E1, OR5P2, OR9Q1, ORC1, OSTN, P2RY4, PAK3, PARP14, PCDHA5, PLA2G2A, PLA2G3, PLAU, PLAUR, PLSCR1, PPARG, PPFIA2, PREX1, PRLR, PRNP, PRRX1, PTGDR, PTH, PTPN22, PTPRD, PYCARD, QDPR, RAB7B, RAC2, RAET1E, RBPJ, RELN, RGCC, RIGI, ROBO1, RP1L1, RPL10A, RSAD2, RTN4RL1, S100A14, S100B, SCN1B, SCNN1B, SEMA3A, SEMA3E, SEMA3G, SEMA6D, SERPINB2, SERPINB4, SERPINF1, SFRP1, SGO1, SHANK1, SLIT2, SMC2, SNX9, SPC24, SPC25, SPP1, ST18, STX1A, STX1B, SUFU, SVIL, SVIP, SYT1, SYT4, TGFA, TGFBR2, TICAM2, TLR1, TMEM119, TNFAIP3, TNFRSF11A, TNFRSF1B, TNFSF11, TOP2A, TOX, TREM2, TRIL, TTL, UBE2C, VAV3, VSNL1, WNT9A, ZBP1, ZNF365, ZNF385A
Column: NIHMS2045162-supplement-Supplementary_Table_2.xls-GO_MSC-KSvsMSC-KSHVKS_Long-Unnamed_17

Genes (258): ABCA12, ACE2, ADGRB1, ADGRE2, ADK, ADRB2, AJAP1, AKR1C3, ALPL, ANGPT1, ANPEP, APOBEC3H, APOD, APP, ARHGAP6, ASPN, ATIC, AURKB, B2M, BAIAP2, BATF, BCL11B, BCL2L1, BIK, BMP2, BUB1B, C14orf39, C1QTNF1, CACNG2, CACNG8, CAMK4, CCL2, CCL3, CCNB1, CCNE2, CCR1, CD177, CDC20, CDC7, CDCA5, CDK1, CIITA, CLDN11, CLEC12B, CLEC7A, CLSPN, CLU, CRACD, CRTAM, CTSC, CTSK, CTSL, CTSS, CXCL1, CXCL11, CXCL12, CXCL2, CXCL3, DCBLD2, DCSTAMP, DNER, DOCK10, DRAXIN, DSCAM, DTX3L, DUOX2, E2F7, EDNRA, EDNRB, EFNA5, EGR3, EIF2B3, EPGN, EPHA4, EPHB2, ESCO2, ESPL1, FBN2, FBXO2, FLRT3, FLT1, FMN1, FTH1, GATA2, GBP5, GLA, GMNC, GNGT1, GPER1, GPM6A, GPNMB, GPR37, GPR68, GRM5, H1-5, H2BC3, H3C2, HFE, HLA-DMA, HLA-DMB, HLA-DOA, HLA-DPA1, HLA-F, HLA-G, HMOX1, HOXB13, IFI6, IFIH1, IFITM1, IFNA1, IL13RA2, IL1A, IL1B, IL1RAPL1, ILDR2, ITGA2, ITGAM, KCNN4, KIF18B, KLRC2, KRT83, LBP, LGALS3, LMOD2, LPAR3, LPAR4, LPXN, LRP4, LRRK2, LRRTM3, MAN1C1, MBL2, MCM4, MCM6, MGAT5B, MLLT11, MMP1, MMP2, MMP3, MPHOSPH6, MRPL50, MRPS12, MX2, MYB, MYD88, NAMPT, NCAM1, NEFL, NLGN1, NLGN4X, NPTX1, NPTX2, NRP1, NRROS, NTM, NTRK1, NUF2, OAS1, OAS2, OAS3, OR10S1, OR1N2, OR2C1, ORC1, OSTN, P2RY1, P2RY6, PAK3, PARD3, PARP9, PAX8, PCBP1, PCDH9, PCLAF, PDPN, PLA2G3, PLA2G4A, PLAT, PLEK, PLXNA4, POU3F2, PPARG, PPARGC1B, PPP1R9A, PPT1, PRLR, PRRX1, PRXL2A, PTPN22, PTPRD, PTPRO, PTPRU, RAB7B, RAC2, RAET1E, RELB, RET, RNF125, RRS1, RSAD2, RTN4RL1, RYR2, S100A14, S1PR2, SEMA3A, SEMA3E, SEMA4B, SERPINB4, SERPINF1, SH3BP1, SHC1, SIAH3, SIRT6, SLC15A3, SLIT2, SORD, SOX9, SPC24, SPC25, SPI1, SPP1, SPTA1, STOX2, STX19, STX1A, SUCNR1, SYT7, TBC1D4, TFAP4, TGFA, TGFBR2, TH, THSD1, TLR1, TLR3, TMEM100, TMOD1, TMSB15A, TNC, TNFRSF11A, TNFRSF1B, TNFSF11, TNFSF18, TOP2A, TREM2, TREML4, TRIL, TRIP13, TTK, VAT1, VAV3, WDR55, WNT5A, WNT9A, ZBP1, ZNF365, ZNF804A, ZWILCH
Column: NIHMS2045162-supplement-Supplementary_Table_2.xls-GO_MSC-KSvsMSC-KSHVKS_Long-Unnamed_18

Genes (247): ABRAXAS1, ACE2, ADGRF5, AFF2, AJAP1, AKR1C1, AKR1C3, ANGPT1, ARHGAP6, ASB9, ATP6V0C, AURKB, B3GNT5, BATF2, BCL2L1, BIRC5, BMP2, C1QBP, C1QTNF1, C1QTNF4, C3AR1, C7, CACNG2, CADPS, CAMK2B, CCK, CCL3, CCL7, CCR9, CD300A, CD44, CD9, CD96, CDC20, CDC25C, CDK1, CDK5R2, CH25H, CHAMP1, CHST1, CIITA, CLDN11, CLEC7A, CLU, COL17A1, CRACD, CTNNA2, CTSC, CTSL, CTSS, CX3CL1, CXCL10, CXCL12, CXCL14, CYP2E1, DCN, DDX60, DOCK10, DOK6, DPH3, DRAXIN, DSCAM, DTL, DTX3L, DUOX2, EDNRB, EGR1, EGR3, EMILIN1, EPHA4, ERI1, ESPL1, EXO1, F2R, FAM20C, FBXO2, FGF12, FLT1, FLT3, FRMPD4, GATA2, GBA1, GLA, GLI3, GPER1, GPR20, GPX1, H2BC3, H4C1, HAS2, HELB, HFE, HLA-DMB, HLA-DPA1, HMCN1, HMGA2, HMOX1, HORMAD1, HSP90AA1, IFI30, IFIH1, IFITM1, IFNA13, IL1A, IL1B, IL1R1, IL1RAPL1, IRF4, IRS1, ITGA2, ITGAM, ITGB3, ITGB6, ITGB8, ITPKA, JAML, KCNN4, KIF2C, KLRC2, KLRC3, KRT37, LBP, LCP1, LGALS3, LRP4, LRRTM3, LXN, MAOB, MAP1A, MCM6, MILR1, MKI67, MMP14, MMP8, MRPS34, MT3, MX1, MYADM, MYB, NCAM1, NCAM2, NCAPH, NEFL, NEK2, NEU1, NEURL1, NKX6-1, NLGN1, NRP1, NTRK1, NTSR1, NUF2, OAS1, OAS2, OAS3, OR2T8, OR3A2, OR51E1, OSTN, P2RY1, PAK3, PCLO, PCNA, PF4, PLA2G2A, PLA2G5, PLAU, PLPP3, PLXNA4, PPARG, PPARGC1B, PRDM1, PRDX2, PRG2, PRXL2A, PTGDR, PTGER3, PTGS1, PTPN22, PTPRN2, PYCARD, RAB39A, RAB3A, RAB7A, RBPJ, RELN, RESF1, RGCC, RHOH, RIGI, RIPPLY2, RORB, RRM2, RSAD2, S1PR2, SAMHD1, SCG2, SCNN1B, SEMA3A, SEMA3E, SEMA6D, SFRP1, SH3BP1, SH3GL2, SIPA1L2, SLC20A1, SLC24A4, SLIT2, SOCS5, SP100, SPC24, SPC25, SPDL1, SPP1, SPTA1, STEAP2, STXBP1, SVIL, SYT1, TAFA3, TAPBP, TBC1D4, TCF21, TGFA, TGFBR2, TICAM2, TLR3, TMEM100, TMOD1, TNFRSF11A, TNFRSF1B, TNFSF18, TNIP3, TOX, TREM1, TRIL, TTK, TYRO3, VAV3, WNT5A, WNT9A, XDH, ZFP36L1, ZIC1, ZNF365, ZNHIT6, ZWILCH
Column: NIHMS2045162-supplement-Supplementary_Table_2.xls-GO_MSC-KSvsMSC-KSHVKS_Long-Unnamed_19

Genes (246): ABCA1, ABRAXAS1, ACE2, ADA2, ADAMTS3, ADD3, ADGRF5, AKR1C2, APOD, ARHGAP6, ASB2, ATP6V1A, ATP8A2, AURKB, B2M, B3GALNT1, BAIAP2, BCAN, BCL11B, BEX4, BGLAP, BIK, BIRC5, BMP2, BST2, BTC, BUB1B, C1QTNF1, C1QTNF4, C3AR1, CACNG7, CAPG, CBL, CCL13, CCL2, CCL3, CCL7, CCL8, CCND1, CCNE2, CD177, CD9, CDC20, CDC7, CDH20, CENPA, CENPF, CFI, CH25H, CITED1, CLEC12B, CLEC7A, CLIP3, CLU, CSF1, CTSL, CXADR, CXCL11, CYP39A1, DCBLD2, DCSTAMP, DGKG, DOCK10, DRAXIN, DSCAM, DUOX2, DUSP4, EDNRA, EDNRB, EEF2K, EFNA5, EGR1, EGR3, ENPP1, ENPP3, EPHA7, ESCO2, F2R, FABP4, FAM20C, FASN, FEN1, FLT1, FXN, GATA2, GFPT2, GJB2, GPNMB, GPR68, GSTM2, GZMB, H1-5, H2BC10, H3C15, H4C1, HCN1, HECW2, HELB, HFM1, HIF1A, HLA-B, HLA-DOA, HLA-DPB1, HLA-DQA2, HLA-G, HMGA2, HMOX1, HORMAD1, HS6ST3, HTR7, IFIH1, IL15, IL17RD, IL1A, IL1B, IL1R2, IL4R, IL7, ITGB6, ITPKA, JAML, KDR, KIF4A, KITLG, KLRC3, KRT72, LAMC3, LBP, LGALS3, LIMK1, LPAR3, LRP8, LTBR, MAP1A, MAP2K6, MAP4K4, MCM10, MGAT5B, MKI67, MMP2, MMP8, MPHOSPH6, MRPL27, MRPL50, MT1M, MYADM, MYD88, NCKAP5, NDC80, NKG7, NLGN2, NOB1, NOVA1, NOX5, NRP1, NTRK1, NUF2, OAS1, OR10S1, OR1B1, PARK7, PARP9, PCBP2, PCDH17, PCDHA8, PDGFD, PECAM1, PLA2G3, PLA2G5, PLAT, PLXNA4, PML, PPARG, PRDM1, PRDM16, PSMB8, PTN, PTPN22, PTPRD, PTPRO, RAB39A, RAB7B, RASAL3, RELB, RESF1, RGMA, RHO, RNF125, RPS10, RSAD2, RTN4RL1, RTN4RL2, S100A14, S100B, S1PR3, SACK1D, SDC1, SELL, SEMA3A, SEMA3E, SEMA6D, SEMA7A, SERPINB2, SERPINF1, SH2D1B, SH3GL2, SHKBP1, SIRPG, SLC20A1, SLFN11, SLIT2, SMC2, SOSTDC1, SOX9, SPP1, SPTA1, STARD8, STMN2, STX19, STX1A, STXBP1, SUCNR1, SVIP, TAP2, TAPBP, TAPBPL, TBX3, TCF21, TGFBR2, TLR3, TLR6, TMEM100, TMOD1, TNFAIP3, TNFRSF1B, TREM2, TRIP13, TRPV4, TSLP, TSPAN32, TTK, UCHL1, VAV3, WNT5A, WNT9A, ZNF385A
Column: NIHMS2045162-supplement-Supplementary_Table_2.xls-GO_MSC-KSvsMSC-KSHVKS_Long-Unnamed_20

Genes (262): AADAT, ABCA12, ABCC9, ACE2, ACOD1, ADAMTS1, ADAMTS14, ADAMTS18, ADAMTSL1, ADGRE2, ADORA1, ADRB2, AKR1C1, ALOX15B, ALOXE3, ANGPT1, ANPEP, APOBEC3H, APP, ARHGAP22, ARHGAP42, ATN1, ATP6V1F, AURKAIP1, AURKB, B3GALT5, B3GNT5, BATF, BATF2, BCL2L1, BLM, BMP2, BMP3, BST2, BUB1B, C1QBP, C1QL4, C1QTNF1, C3AR1, CACNG2, CACNG7, CAMK2B, CASP1, CCDC88C, CCL2, CCL3, CCL8, CCNB1, CCND2, CCND3, CD177, CD300A, CD44, CD9, CD96, CDC45, CDC7, CDCA5, CDK5, CDK5R2, CIDEB, CKS2, CLCF1, CLDN6, CLEC12B, CLEC7A, CLU, CSF2, CTSC, CTSS, CTSV, CX3CL1, CXADR, CXCL3, DCSTAMP, DLG4, DMP1, DPYD, DSCAM, EDNRB, EEF1A2, EGR3, EIF5A2, ELOVL6, EMP2, ENPP1, ENPP3, EPHB2, ERBB4, ESPL1, EXO1, F10, FASN, FOXRED2, GBA3, GLI3, GPNMB, GPX1, H2BC14, H3C15, HAS2, HBEGF, HFM1, HLA-C, HLA-DMA, HLA-DPA1, HLA-DPB1, HLA-F, HLA-G, HMGA2, HMOX1, HSP90AA1, HYAL2, ICAM1, IFIH1, IFITM1, IL1B, IL1R1, IL1R2, IL1RAPL1, IL1RN, IL4R, ILDR2, IRF1, IRF4, ITGA2, ITGAM, ITGB3, ITGB6, ITPKA, JAML, KDF1, KIAA0319, KIF14, KIF18B, KIF4A, KITLG, KLF1, KLRC2, KLRC3, KNL1, KRT6C, LBP, LIG1, LMOD2, LPXN, LRP4, LRP8, MAFB, MAP1B, MAP9, MCM4, MMP16, MMP2, MX2, MYB, NCAM1, NDC80, NEFL, NETO2, NKD1, NKX6-1, NLGN1, NLGN4X, NRP1, NTRK1, NUF2, OAS1, OAS3, ONECUT2, OR2B2, OR52D1, OSTN, P2RY1, PAK3, PARP9, PCLO, PECAM1, PF4, PLA2G3, PLA2G4A, PLAU, PLSCR1, POU3F2, PPARGC1B, PPP1CA, PPT1, PRDM1, PRKCB, PRLR, PTGFR, PTPN22, PTPRO, PYCARD, RAB7B, RALB, RELB, RELN, RGCC, RNF125, ROBO1, RPS6KA6, RPS7, RRP36, RSAD2, S100A14, SDC1, SEMA3A, SEMA3E, SEMA3G, SEMA6B, SEMA6D, SERPINF1, SFRP1, SH2D1B, SHANK1, SIRPG, SLIT2, SMOC1, SOX9, SPC24, SPI1, SPP1, SPRED2, SPTA1, STEAP2, STMN1, STXBP1, SVIL, SYT4, TAP2, TAS2R40, TBX3, TFAP4, TGFB1, TGFB3, TGFBR2, TICAM2, TLR3, TMEM98, TMOD1, TNC, TNFRSF11A, TNFRSF1B, TNFSF10, TNFSF11, TNFSF18, TOP2A, TOX, TREM1, TREM2, TREML4, TRIP13, TSLP, TTK, VAV3, WNT5A, XKR8, ZNF593, ZPR1, ZWILCH, ZWINT
Column: NIHMS2045162-supplement-Supplementary_Table_2.xls-GO_MSC-KSvsMSC-KSHVKS_Long-Unnamed_21

Genes (259): ACE2, ACOD1, ADAMTS18, ADAMTS5, ADD3, ADGRE2, AHI1, ANGPT1, ANPEP, ARHGAP6, ARMCX5-GPRASP2, AURKB, AZU1, B4GALT3, BATF2, BCL11B, BCL2L1, BDKRB1, BGLAP, BIRC5, BLM, BMP2, BPI, C3AR1, C7, C8B, CADPS, CAMK1, CAMK4, CAPG, CAPZA3, CBL, CCL2, CCL3, CCNB1, CCND3, CCR1, CD177, CD300A, CD9, CD96, CDC20, CDCA5, CDH20, CDK1, CENPE, CENPF, CHST11, CITED1, CLCN3, CLDN6, CLEC12B, CLEC7A, CLU, COL10A1, CRACD, CRTAM, CSF1, CSF2, CTNNA2, CTSB, CTSS, CTSV, CX3CL1, CXADR, CXCL1, CXCL12, CXCL3, DCBLD2, DUSP6, EDNRA, EDNRB, EGR1, EGR3, ENAM, EPHB2, ESCO2, ESPL1, ESR1, FAH, FAM20C, FLRT3, FOXA1, FXN, GLI3, GPR68, GRN, H2AC4, H2BC11, H2BC14, H3C1, HCRT, HECW2, HK2, HLA-B, HLA-C, HLA-DMA, HLA-DPB1, HLA-DQA2, HLA-E, HMGA2, HMOX1, ICAM1, IFNA1, IGSF10, IL15, IL1B, IL1RN, ISG15, ITGA2, ITGAM, ITGB6, JAML, KDR, KIF15, KIF18B, KITLG, KLRC2, KRT81, LAMC3, LBP, LCP1, LIMK1, LPAR3, LRP4, LRP8, LTBR, MAB21L1, MAP1B, MAP2K6, MAP4K4, MBL2, MCM2, MCM4, MCM5, MFSD1, MMP14, MMP17, MMP8, MRPL27, MRPL57, MUC1, NCAPH, NCKAP5, NEFL, NF1, NGEF, NLGN1, NPTX2, NRP1, NTRK1, OAS1, OAS2, OAS3, OR10G4, OR2T8, OR5P2, OSTN, P2RY6, PAK3, PAPPA, PARP9, PAX6, PAX8, PBK, PCDH17, PCLO, PHLDA1, PLA2G3, PLA2G5, PLAT, PLSCR1, PLXNA4, PML, PNP, POU3F2, PPARG, PPIF, PPP2R1B, PRDM1, PRG2, PRKCG, PRLR, PTGER3, PTH, PTN, PTPN22, PTPRD, PTPRZ1, PYCARD, RAB3A, RAB7A, RASAL3, RBM47, RELB, RELN, RESF1, RFC2, RGCC, RGMA, RIGI, ROBO1, RPS16, RSAD2, S100A4, SAMHD1, SAMSN1, SEMA3A, SEMA3D, SEMA3E, SEMA4B, SEMA6D, SERPINB2, SERPINF1, SH3BP1, SH3PXD2B, SHANK1, SHCBP1L, SIRPG, SLC2A5, SLC5A5, SLFN11, SLIT2, SLITRK4, SMOC1, SOX9, SPDL1, SPRED1, STC1, STX1B, SUCNR1, SYT4, SYT7, TFRC, TGFA, TGFB1, TGFBR2, TICAM2, TLR3, TMEM119, TNFAIP3, TNFRSF1B, TNFSF10, TNFSF18, TRAF3IP2, TREM1, TREM2, TRMT112, TSLP, TUBB3, TYRO3, UBE2C, VSNL1, WNT5A, ZNF385A, ZNF804A, ZNHIT6, ZWILCH, ZWINT
Column: NIHMS2045162-supplement-Supplementary_Table_2.xls-GO_MSC-KSvsMSC-KSHVKS_Long-Unnamed_22

Genes (253): ABCA12, ABI3, ABRAXAS1, ADAMTS15, ADAMTS18, ADAMTS5, ADCY1, ADGRE2, ADGRL3, ALOXE3, ANGPT1, ARHGAP42, ASPN, ATP5F1D, ATP8A1, AURKAIP1, BGLAP, BIRC5, BMP2, BPI, BST2, BUB1B, C1QTNF4, C3AR1, CACNG7, CAMK2A, CASP1, CCL13, CCL2, CCL7, CCNB1, CCND2, CCNK, CCRL2, CD300A, CD9, CD93, CDC25C, CDCA5, CDH10, CENPX, CFI, CHAMP1, CHRM2, CHST6, CIDEB, CITED1, CLCN3, CLDN6, CLEC12B, CLEC7A, CLIP3, CLU, COA3, CRTAM, CSF2, CTSK, CTSV, CUL4B, CX3CL1, CXADR, CXCL12, CXCL3, DBF4, DCLK1, DCSTAMP, DRAXIN, EDNRA, EDNRB, EEF2K, EGR3, EPGN, EPHA4, ERAP1, ERBB4, ESPL1, EYA1, EYA2, FABP4, FABP5, FAM162A, FBXO27, FCER1G, FKBP1A, FMN1, GALNT6, GAR1, GFPT2, GINS4, GJB2, GJD4, GPNMB, GPX1, GRP, GSG1L, H3C1, H3C3, HBEGF, HIF1A, HIPK2, HLA-B, HLA-DMA, HLA-DOA, HLA-DPB1, HLA-E, HLA-F, HLA-G, HLF, HMOX1, HORMAD1, IFI16, IFI6, IFIH1, IL1A, IL1RAPL1, IL21R, IL4R, IQSEC3, ISG15, ITGA6, ITGB3, JAML, KCNK2, KIF18B, KIF2C, KIF5C, KITLG, KLRC2, KLRC3, KNL1, KYAT3, LAMC3, LGALS3, LGR6, LOXL3, LRFN3, LRRK2, LY96, MAFB, MAP1B, MAP4K4, MCM5, MCOLN2, MGP, MKI67, MMP3, MYADM, NCAM1, NCAPG, NCAPH, NEFH, NEFL, NEK2, NETO2, NKG7, NKX6-1, NOB1, NOX3, NRP1, NT5E, NTRK1, NUGGC, OAS3, ODAM, OR11L1, OR1B1, OR1N2, P2RY1, PAK3, PARP9, PCOLCE, PHEX, PKIA, PLA2G3, PLA2G5, PLEK, PMAIP1, PML, PRKACA, PRLR, PRNP, PTN, PTPN22, PTPRD, PTPRZ1, RAB34, RAB3A, RAB7B, RBPJ, RELN, RHOH, RLN1, ROM1, RPL3, RTN4RL1, S100A14, S100A4, S100A6, SAMHD1, SCG2, SEC22B, SEMA3A, SEMA3E, SEMA6D, SERPINF1, SFRP1, SH2B3, SH2D1B, SHANK1, SIPA1L2, SIRPG, SLC15A3, SLIT2, SMOC1, SOX4, SOX9, SPAG5, SPDL1, SPI1, ST8SIA2, STMN1, STX1B, SVIL, SYT1, SYT7, TCF21, TFPI2, TGFBR2, TICAM2, TLR1, TLR3, TLR6, TMPRSS2, TMSB15A, TNC, TNFRSF1B, TNFSF10, TNFSF18, TOX, TREM2, TRIM46, TSPAN32, TTK, TYRO3, UBA6, UGT8, VEGFC, WDR62, WNT5A, XRCC5, ZNF804A, ZWILCH, ZWINT
Column: NIHMS2045162-supplement-Supplementary_Table_2.xls-GO_MSC-KSvsMSC-KSHVKS_Long-Unnamed_23

Genes (256): ABHD2, ABI3, ABLIM3, ABRAXAS1, ADAMTS18, ADGRF5, ALPL, ANGPT1, APOBEC3C, ARHGAP22, ARHGAP29, ARHGEF26, ARHGEF3, ASB2, ATP6V1B2, AURKB, B4GALNT1, BDKRB1, BGLAP, BID, BLM, BMP2, BMP4, BPI, BRCA2, C3AR1, CACNA2D1, CACNG7, CALCRL, CAMK2A, CAMK4, CARD16, CASP4, CCDC92, CCL2, CCL7, CD109, CD177, CD96, CDC25C, CDHR3, CDK1, CDK5R2, CENPF, CH25H, CIB1, CIT, CITED1, CLEC12B, CLEC7A, CPLX1, CRH, CSF2, CTHRC1, CTNNA2, CTSC, CTSK, CTSL, CTSS, CUL4B, CXADR, CXCL12, CXCL3, DDX60, DRAXIN, DTL, E2F1, EDNRB, EGR1, EIF3I, EMP2, ENPP2, EPHA7, EPHB1, EPHB2, ERAP1, EXO1, FABP5, FAM89B, FASN, FBXO2, FCER1G, FGF20, FOXA1, FYCO1, FZD1, GABRB1, GBP6, GCA, GLI3, GPER1, GPM6A, GPNMB, GPR68, H2BC10, H3C11, H3C3, HAS2, HERC5, HEXB, HLA-DMA, HLA-DOA, HLA-DPB1, HLA-DQA2, HLA-E, HLA-F, HLA-G, HMOX1, HPGD, HS6ST3, IFI16, IFITM1, IFNE, IKBKB, IL1B, IL1RAPL1, IQSEC2, IRF1, IRF4, ITGA2, ITGB3, ITGB6, ITGB8, KDR, KIF5C, KITLG, KLRB1, KNSTRN, KRT38, LBP, LMOD2, LRP4, MAP1A, MBL2, MCM6, MKI67, MKKS, MOV10L1, MRPL19, MRPL57, MT1A, MX1, MYD88, NCAM1, NDC80, NEFL, NEK11, NGEF, NLGN1, NPTX1, NRP1, NTRK1, NTRK2, NUF2, OAS1, OAS3, OR4F29, OR51E1, OR52D1, OSTN, P2RY2, PAK3, PARP14, PARP9, PAX6, PBK, PCDH19, PCDHB8, PF4, PLA2G3, PLA2G5, PLA2R1, PLAU, PLSCR1, PLXNA4, PML, POU3F2, PPARGC1B, PPIF, PPP2R1A, PRDM1, PRNP, PROS1, PRTFDC1, PTGDR, PTH, PTN, PTPN22, PTPRD, PTPRN, PTPRO, PTTG1, PYCARD, RAB3A, RAB7B, RAD54L, RBM47, RELN, RFC3, RGCC, RHOH, S100A14, S100A4, S100B, SAMHD1, SELL, SEMA3A, SEMA3E, SEMA3G, SEMA6D, SEMA7A, SFRP1, SH2B3, SH2D1B, SH3BP1, SIGLEC15, SIRPG, SLC24A4, SLIT2, SMARCA4, SMOC1, SPACA4, SPDL1, SQSTM1, STMN1, SVIL, SYT7, SYTL5, TACC1, TGFB1, TGFBR2, TLR3, TMEM98, TNFRSF11A, TNFRSF1B, TNFSF18, TNIP3, TOP1, TRAF3IP2, TREM2, TRERF1, TRIM46, TRIP13, TSLP, TTK, UBE2C, UTP18, VAT1, VEGFB, WLS, WNT5A, WNT9B, XDH, XRCC5, ZBP1, ZMYND8
Column: NIHMS2045162-supplement-Supplementary_Table_2.xls-GO_MSC-KSvsMSC-KSHVKS_Long-Unnamed_24

Genes (250): ABRAXAS1, ADD3, ALX1, ANGPT1, APOBEC3B, APOBEC3C, APP, AQP11, ATP6V1A, AURKB, B2M, B3GALT1, B3GALT5, B4GALT6, BCL11B, BGLAP, BIK, BIRC5, BLM, BMP2, BMP4, BUB1B, BUB3, C3AR1, C7, CADPS, CAPZA3, CCL13, CCL2, CCL3, CCL7, CCL8, CCNB1, CD109, CDC20, CDC45, CDHR3, CDK1, CDK5R2, CENPE, CHEK2, CHST4, CITED1, CLEC7A, COA3, CTHRC1, CTSC, CTSL, CTSS, CTSV, CXADR, CXCL10, CXCL11, CYP19A1, CYP26C1, DBNDD1, DCLK1, DCSTAMP, DGKG, DLGAP5, DNAI3, DSG1, DTL, EGR3, ELK1, EML1, ENPP3, EPHB1, EPHB2, ERAP2, ESCO2, ESR1, F10, F2RL3, FABP5, FAM162A, FBXO27, FLT1, FOSL1, FOXA1, FUCA1, FURIN, GATA2, GM2A, GPNMB, GPR20, H2BC10, H2BC17, HARS1, HAS2, HECW2, HIF1A, HLA-B, HLA-DOA, HLA-DPB1, HPN, ICAM1, IFIT3, IFITM1, IFNA13, IL10RA, IL1R2, IL1RAPL1, IL1RN, IL7, IQSEC2, IRF1, ISG15, ITGAM, ITGB3, ITGB6, ITGB8, KIF14, KITLG, KLRB1, KLRC2, KRT80, LACC1, LCP1, LGALS3, LIMK1, LPAR1, LPAR3, LRRK2, MAB21L1, MAP1A, MAP2K6, MBL2, MCM2, MCM4, MCOLN2, MGP, MID1IP1, MMP14, MMP3, MT2A, MYD88, NDC80, NECTIN1, NEK2, NGEF, NKX6-1, NLGN4X, NRP1, NTRK1, OAS1, OAS3, OR10G4, OR10S1, OR1L8, PAK3, PARP14, PCDH10, PDGFRA, PF4, PLA2G3, PLA2G5, PLAT, PLXNA4, POLB, POLQ, PPARGC1A, PRDM1, PRKCB, PRKCG, PRLR, PRRX1, PRXL2A, PTN, PTPN22, PTPRO, PTPRZ1, PYCARD, RAB38, RELN, RET, RFC3, RFFL, RGCC, RGS2, RHOH, RPF2, RPGRIP1, RPS21, RRP36, RSAD2, S100A14, S100B, S1PR3, SAPCD2, SCNN1B, SDC1, SDK2, SEMA3E, SEMA4B, SEMA6B, SEMA6D, SEMA7A, SERPINB2, SERPINF1, SFRP1, SH2B3, SHANK1, SLC4A8, SLIT2, SMC2, SOX11, SOX9, SPDL1, SPI1, SPRED1, SPRY1, SPTA1, SRD5A2, STMN1, STRIP2, STX1A, STX1B, STXBP1, STXBP5L, SUCNR1, TAFA3, TFAP4, TGFB1, TGFB3, TGFBR2, TICAM2, TJP2, TLR3, TLR6, TMPRSS2, TMSB15A, TNC, TNFAIP3, TNFAIP6, TNFRSF1B, TNFSF18, TREM1, TREM2, TREML4, TRIP13, TSPAN6, TXK, TYRO3, WNT5A, ZBP1, ZDHHC15, ZFP36L1, ZMPSTE24, ZWINT
Column: NIHMS2045162-supplement-Supplementary_Table_2.xls-GO_MSC-KSvsMSC-KSHVKS_Long-Unnamed_25

Genes (259): ACE2, ACOD1, ACSL5, ADAMDEC1, ADAMTS18, ADAMTS3, ADAMTS5, ADGRE2, ALOX15B, ALX1, ANGPT1, APOBEC3G, APP, ARHGAP29, ATCAY, ATIC, ATP6V0E1, ATP6V1F, AURKA, B2M, BAIAP2, BATF, BCL2L1, BFSP2, BID, BLM, BMP4, BST2, BUB1B, C10orf90, C1QBP, CA12, CASP4, CCL13, CCL2, CCL20, CCL7, CCL8, CCNB1, CCND2, CCR1, CCR9, CD180, CD44, CD9, CDC25B, CDC45, CDHR3, CDK4, CENPA, CFI, CHAMP1, CLCF1, CLEC7A, CLU, CNGA4, CRABP2, CRACD, CREM, CRHBP, CRTAM, CTSK, CTSS, CX3CL1, CXCL11, CXCL12, CXCL3, CYTH4, DAND5, DCLK1, DMP1, DNAH11, DRAXIN, EDNRA, EDNRB, EGR3, ENPP3, EPHA7, ERBB4, FAM20C, FBN2, FCER1G, FCGR3A, FGF16, FGF20, FLRT3, FMN1, FMNL2, GALNT3, GATM, GPX1, GTSE1, H2AX, H2BC17, H3C10, HIF1A, HIPK2, HLA-B, HLA-DMA, HLA-DOA, HLA-DPB1, HLA-F, HLA-G, HMOX1, HORMAD1, HPN, HPRT1, IFI16, IFIH1, IFNA1, IL15, IL17RA, IRAK3, IRS1, ITGA2, ITGB6, KDF1, KDR, KIAA0319, KIF14, KLRC2, KLRC3, LBP, LIMK1, LMOD2, LPAR3, LRP4, LRRK2, MAB21L1, MAD2L1, MALL, MAP1A, MAP1B, MCM2, MCM3, MCM8, MCOLN2, MDGA1, MFSD2A, MRPL1, MRPL19, MYD88, NANOG, NECTIN1, NEK2, NFIX, NGEF, NKX6-1, NLGN2, NPC1, NTRK1, NTSR1, NUDT16, NUF2, OAS1, OAS3, OR11L1, OR2F2, PAK3, PARP14, PAX8, PCBP2, PCNA, PDGFRA, PF4, PHLDA1, PLA2G3, PLA2G4A, PLAUR, PLSCR1, PLXNA4, POU3F2, PPARG, PPFIA2, PRDM1, PRKCB, PRKCG, PSME1, PTGER2, PTN, PTPN22, PTPRD, PTPRO, PTPRZ1, PYCARD, RAB13, RAB7B, RAP2C, RELN, RESF1, RFC2, RGCC, RGS2, RHOH, RIGI, RIPK2, ROBO1, RPL36, RTP4, S100A14, SACK1D, SAMSN1, SDC4, SDK2, SEC22B, SEMA3D, SEMA3E, SEMA6D, SERPINF1, SFRP1, SH2D1B, SHANK1, SHISA5, SLC15A3, SLC24A4, SLC27A2, SLIT2, SMARCA4, SMYD3, SOCS1, SOX9, SPAG5, SPDL1, STARD8, STX1B, SV2A, TAS2R40, TBC1D4, TBX3, TEX101, TEX14, TGFB1, TGFB3, TGFBR2, TICAM2, TLR1, TLR3, TLR6, TMPRSS2, TNFAIP6, TNFRSF11A, TNFSF18, TNIK, TOMM34, TOP2A, TOX, TREM2, TREML4, TRIOBP, TTK, TXK, TYRO3, UBE2C, WLS, WNT5A, WWTR1, ZBP1, ZIC1, ZMIZ1
Column: NIHMS2045162-supplement-Supplementary_Table_2.xls-GO_MSC-KSvsMSC-KSHVKS_Long-Unnamed_26

Genes (250): ABCA12, ABCC9, ABI3, ABRAXAS1, ACE2, ACOD1, ACSM3, ADAMTS18, ADAMTS5, ADD3, ADGRE2, ADK, AKR1B10, AKR1C3, ANGPT1, APOBEC3B, APOD, ARHGAP22, ASPA, ASPH, ATP8A2, AURKB, AZU1, B2M, BATF, BCL11B, BGLAP, BMAL2, BMP2, BPI, BST2, BTN3A2, BUB1, C7, CADPS, CAPZA3, CASP2, CCL2, CCL8, CCM2, CCNB1, CCNK, CCR1, CD109, CD180, CDK4, CH25H, CHL1, CHST4, CLEC12B, CLEC7A, CLIP3, CLN6, CNTN5, COL17A1, CPLX1, CREB3L1, CRTAM, CSF1, CSF2, CTNNA2, CTSS, CX3CL1, CXCL2, CXCL3, DCLK1, DDX60, DMBT1, DMP1, DNAI3, DONSON, DRAXIN, DTNBP1, EBF2, ECT2, EDNRA, EDNRB, EGR1, EIF5A, EIF5A2, ENPP3, EPHA7, EPHB1, ERAP2, ESCO2, ESR1, EXOSC4, FCER1G, FCGR3A, FGF20, FOXM1, FPR2, FXN, GALNT6, GATM, GBA1, GINS1, GINS4, GJB2, GPM6A, GPNMB, GPR20, GPR68, GPX1, GZMB, H2BC17, H3C13, HARS1, HECW1, HEXB, HLA-B, HLA-DMA, HLA-DOA, HLA-F, HLA-G, IFITM1, IL1RN, IRF1, ITGA2, ITGB3, KCNA2, KCNK2, KIF14, KIF15, KIF4A, KITLG, KRT86, LBP, LPAR3, LRRK2, MAP1A, MAP4K4, MAVS, MCIDAS, MCM3, MCM8, MCTS1, MDK, MEIOC, MME, MMP3, MRPL32, MUC1, MYD88, NCAPH, NDC80, NKX6-1, NLGN1, NMI, NPC1, NPHS2, NPTX1, NRP1, NTRK1, NUF2, OAS3, OR2F2, OR2T8, OR2W3, OR4F29, PAK3, PBK, PCARE, PCDH11X, PCDHGC5, PDPN, PF4, PHEX, PLA2G4A, PLA2G5, PLAAT4, PML, POLB, PRKCB, PRKCG, PRMT6, PRNP, PSG7, PTPN22, PTPRO, PYCARD, RAB39A, RAET1E, RANBP3L, RELN, RESF1, RFFL, RHOH, ROBO1, RPA3, RRS1, SCG2, SDC1, SEMA3E, SEMA3G, SEMA6B, SEMA6D, SERPINB2, SERPIND1, SERPINF1, SFRP1, SH2D1B, SHANK1, SHOX2, SLC12A7, SLC15A3, SLC5A5, SLIT2, SMYD3, SOD2, SOSTDC1, SOX11, SOX9, SPDL1, SPI1, SPTA1, STN1, STX3, STXBP1, SUCNR1, TAFA3, TAP2, TBXA2R, TENM4, TGFB1, TGFBR2, TGFBR3, TICAM2, TIPE3, TLR1, TLR3, TMOD1, TMPRSS2, TNFRSF11A, TNFRSF1B, TNFSF18, TOP1, TOX, TRAF3IP2, TREM2, TREML4, TRIM46, TRMT112, TTK, TTL, TYMS, UCHL1, UNC5C, WNT5A, ZWILCH
Column: NIHMS2045162-supplement-Supplementary_Table_2.xls-GO_MSC-KSvsMSC-KSHVKS_Long-Unnamed_27

Genes (251): A3GALT2, ABI3, ADD3, ALX1, ANGPT1, APOBEC3G, APOD, APP, ASPA, ATP6V0D1, AWAT2, BATF, BDKRB1, BMP3, BOD1, BPI, BST2, BUB1B, C3AR1, C8B, CACNG2, CALCRL, CAMK2B, CCL2, CCNB1, CCR1, CD109, CD9, CD96, CDC20, CDCA5, CDK1, CDK4, CFI, CH25H, CHRM2, CIDEB, CITED1, CLDN6, CLEC7A, CRACD, CRHBP, CSF1R, CSF2, CTSC, CTSK, CTSL, CX3CL1, CXCL11, DCSTAMP, DDX60, DHX29, DLGAP5, DLX1, DOK6, DRAXIN, DYRK3, EDNRA, EDNRB, EGR1, EIF5AL1, ELOVL6, EMILIN1, ENPP3, EPHA7, EPHB1, ERBB4, ESCO2, ESPL1, ESR1, FBP1, FBXL13, FCER1G, FCGR3A, FLT1, FMN1, FOSL1, GAR1, GBP7, GLI3, GPER1, GPM6A, GPR68, GPRASP3, GRN, H3C13, H3C14, HAS2, HFE, HIPK2, HLA-B, HLA-DOA, HLA-DPB1, HLA-F, HLA-G, HMCN1, HMOX1, HS6ST3, HSP90AA1, HSPA5, HYAL2, ICAM1, IFI16, IFIH1, IFITM1, IFNA1, IFNA13, IL17RA, ILDR2, IRAK3, ISG15, KCNA2, KDR, KIF14, KIF2C, KITLG, KRT9, LAMA1, LBP, LIMK1, LMOD2, LRRK2, LSM10, LTBP1, MAFB, MAP1B, MAP2K6, MAP4K4, MAP9, MCM2, MCM3, MCM5, MRPL1, MYD88, NAF1, NBN, NCAM1, NCAPG, NDC80, NEK11, NLGN1, NLGN2, NLRC5, NMB, NPC1, NRP1, NTRK1, NTSR1, NUDC, OAS1, OAS3, OR1B1, OR1L8, OR2W3, OR52I1, ORC1, ORC6, OSR1, PAK1, PAK3, PAX6, PCDHA2, PCLO, PDE2A, PF4, PGF, PHOSPHO1, PLA2G3, PLA2G5, PLSCR1, PML, POLQ, PPP2R1A, PRDM1, PRKCG, PRKCQ, PRXL2A, PTN, PTPN22, PTPRD, PTPRO, PTPRU, RAB7B, RAB8B, RAC2, RASAL3, RFFL, RGMA, RGS2, RNF125, ROBO1, ROBO4, RUNX2, S100A14, SCG2, SEMA3C, SEMA3D, SEMA3E, SEMA3G, SEMA4B, SEMA7A, SH2D1B, SH3BP1, SIRPG, SLC19A3, SLC29A1, SLIT2, SMYD3, SOX9, SPDL1, SPTA1, SRD5A2, SRPK1, ST3GAL5, STARD8, STXBP1, TERF2, TFPI2, TGFB1, TGFB3, TGFBR2, TIMP4, TK1, TLR1, TLR3, TLR6, TNC, TNFAIP3, TNFAIP6, TNFRSF11A, TNFRSF19, TNFRSF1B, TNFSF10, TPX2, TREM2, TRUB2, TSLP, TUBG1, TXK, TYMS, UCHL1, USP51, VEGFC, VSNL1, WLS, WNT5A, WWTR1, XDH, ZBP1, ZDHHC15, ZWILCH
Column: NIHMS2045162-supplement-Supplementary_Table_2.xls-GO_MSC-KSvsMSC-KSHVKS_Long-Unnamed_28

Paper: PMC12068558 (part 15 of 19)
